Source: Rummagene, which extracts columns of genes from supplementary tables. Genes are given as human symbols even where the study used another organism, and not in the table's order.

Genes (92): HK1 SNRPB SLC25A3 TBCB CAPZB LOC102724197 CLNS1A APOF F9 CPNE9 MYL6 LCP1 KRT10 ARSL CPT1A SAA1 ARIH1 METAP1 PRRT3 FES ABHD11 CCT4 ARPC1B CDH11 COTL1 RPL4 CD200 CCS IFITM3 MRPL28 LRG1 MACF1 MIX23 RPS19 EIF4A1 C4BPA F13A1 PMEL HPR CFTR FCN3 SAMM50 PPP2R2A PRRC2C TMPO EIF4H RCN1 LASP1 SMPD4 HSPB6 S100A9 NDUFAF3 EARS2 POFUT2 C9 EPS8L2 MRPL23 PCYT1A CDC42EP5 NXF1 CRP FAT2 ARL3 STXBP2 SNRPN PPP5C MCM7 MYL4 MKI67 BCHE SIPA1 TNIK GNAQ GGT1 SAA2 SAA4 MRPL55 ENOPH1 AK2 ACTR1B ACADS SCARB2 P4HB SERPINA11 SLC25A4 APOA2 PI16 RUFY1 ACOX1 UBA6 MSRA HECTD4
Column: mmc6.xlsx-Table_S5B-Gene_symbol

Genes (10): NXF1 NDUFAF3 TMPO SNRPB PPP5C IFITM3 LRG1 ARIH1 AK2 EIF4H
Column: mmc6.xlsx-Table_S5C-Gene_symbol

Genes (9): NXF1 SNRPB PPP5C AK2 LRG1 TMPO NDUFAF3 EIF4H ARIH1
Column: mmc6.xlsx-Table_S5D-Protein

Genes (42): RPA1 STAT3 ACADS SLC25A3 ACAT1 HNRNPL PRPF19 TARDBP HPCAL1 SPAG9 SLC12A2 DSG2 CHAMP1 SAA1 CASP8 NSUN2 TST CRP HADHB H2AC4 EARS2 ITGAV SAA2 TWF2 ANTXR2 HCFC1 RPL3 SEC31A SEMG1 EVI2B SNX4 HARS2 DGLUCY CFTR H2AC25 BTAF1 HADH CNOT11 PECAM1 ATP6AP1 CDC26 SOD1
Column: mmc4.xlsx-Table_S3A-Gene_symbol
Caption: and testing sets, respectively. Based on the NMI/MI-sigs (n = 12) (Figure S3G and **Table S3**)  Table S3. Differentially expressed proteins between non-muscle-invasive and muscle-invasive samples, related to Figure 5A. List of differentially expressed proteins in NMI-UTUC and MI-UTUC plasma samples. B. List of differentially expressed proteins in NMI-UC and MI-UC tissue samples. C. List of targeted peptides unique to the proteins of the classifier model

Genes (1028): CXADR FTL TMT1A TRIM3 NCKAP1L GHITM PLAU KRT18 IFIT1 VGLL4 PDLIM7 MYL6 DEPTOR ATG2B HSD17B2 RENBP DIP2A PYM1 TIMP3 ABHD17C GIMAP8 SAMHD1 ACP5 TBX3 CD55 OGN ZNF385A CD74 AZGP1 NCF1 TRIM47 SULF1 P3H4 DOK2 BCKDHA CYP4F22 HP HAPLN1 CNN2 BHMT SMTN HSPA13 CHI3L1 ZMYM3 VSIG2 PDGFRB CLCA4 TSPO MINDY1 A1BG DSG3 TMED3 COL15A1 LTF SH3PXD2B P3H1 CORO1C SMAD3 PLEKHA6 NDUFV3 WFS1 SERPINH1 FARP2 MRPL24 FMNL2 SRI TGFBI RALGAPB TRAFD1 DNAJB4 UCHL1 PODN RAB31 CAPN5 ARID1B COL21A1 DECR1 LHPP PADI3 FBLN2 WDR59 CD38 FHL1 PTK6 IL16 TDRD7 PCBD1 PLEKHF1 TAP2 SPECC1L CTSL THEMIS2 PTGR1 PYCR1 RTN4IP1 ZDHHC13 SSH3 AHCYL1 GSTZ1 NDUFA6 RNASET2 LYZ NDUFS4 APOH SEC23A RPL32 HECTD4 SFRP4 S100A9 PLEKHA7 ELMO2 SLC30A9 PC PARP14 SERPINF1 C1S AOC3 RAB27A MXRA7 AGR2 ARHGEF1 TOM1 GDE1 CAMSAP3 S100A6 TUSC3 ANKRD44 PAPSS2 IL18 TMC6 HSPB6 CD46 ST3GAL4 CSTB MAOA MAP1B HAGH IGF2BP2 UQCRH SPARC SPTB POF1B MKI67 SGSM3 MMP2 SCCPDH CA1 CFD FTH1 ADAMTS4 HMGCS2 KRT85 FDFT1 FBLN5 IFI30 SLC14A1 C1R MYO5A OXA1L PPP1R3G SOD2 ARHGAP30 MRPS30 SERPINB2 BLTP2 TRABD CPT1A CLIC2 CDH5 ST3GAL1 TKFC PCCA PARVA AHNAK2 APBB1IP ACOT11 STAB1 CDK6 SPTA1 MRC1 MRPL41 ANKS1A ELMO1 RARRES2 PLA2G4F CD14 FZD6 WIPF2 TGM2 MTCL1 COL8A1 SIPA1 MLST8 RUNDC1 GPX3 NDUFB11 NEXN TBC1D10C PLTP PTPN12 AEBP1 SH2D3A SRPRB ISG20 RBMXL1 PTPN13 SF3B5 TXNDC17 MBLAC2 PRXL2A RIGI DEGS2 TRIM27 PLCD3 SQOR ALB DAAM1 RPF2 CD163 NCAPG CNN1 PCNA IRAK4 LIMCH1 LAD1 ADPRH UPK1B MAGT1 BCAT1 FKBP15 SLC1A4 CRYAB VASN FRMD8 MTCH2 LTBP1 CLIC4 UPK3A DGKA BLOC1S4 PECAM1 ACTBL2 MCM5 MT-ND1 CELF2 ELMO3 ARHGEF17 MARK2 TAGLN PDLIM2 TBCK TK1 TJP2 ELN STX18 PTPRE CAPNS2 MYL9 SERPINA7 RFTN1 LENG9 COG3 HOOK2 CTSG CAVIN1 SERPINC1 P4HA2 CRTAC1 NXN UGT1A1 TC2N MRPS28 PDCD4 ZC3H14 WARS2 IL4I1 CTSH CALD1 PCDH1 CRTAP PTPRF SMYD3 EPB41L2 YTHDC1 ANLN TNS3 TMEM192 SGCD ANXA1 ITGA5 NCAPH AGPAT3 PTMA PHF5A NOTCH3 STXBP1 BAZ2A HSPB7 RPS29 CAND2 UQCRFS1 SYNGR2 ENTPD5 TRAF6 VIM ACOT9 AMT BAIAP2 MTHFD2 RSU1 EIF4EBP2 ATP8B1 CASZ1 AGMAT CPZ PRKAR2B LSR LMCD1 ANO6 HCK ABCD3 RBP1 ACAD9 TLN2 CLCN3 MFAP4 SH2D4A TMC4 CYC1 PIK3C2B MEST ACP2 NDUFA13 HMG20A SPATA20 STMN1 SLMAP CD109 GET3 ACE PLEKHA1 LBP AKR1C3 ENTPD1 MYH9 MGAT1 SYNE1 PLXDC2 PRELP PPHLN1 ELANE CDH11 IKBIP ASNS MYLK SIGIRR DNMBP ABRAXAS2 ITGAX PTER TMEM43 THEM6 CHMP2B SOAT1 NT5C FRK HSD17B11 CPT2 ENGASE SARM1 TIMP1 UMOD HPX HSD17B8 PKN1 ARHGDIB CRYZL1 CLEC3B IFIT3 KDM5C ARHGAP45 HIP1 GPX8 ABHD17B CD81 MEPCE SDCBP2 NAXD TRIP13 APOC1 GALK2 NNMT EMILIN2 MRPL18 SPINK1 NDUFA7 MAP2K4 NSUN4 MRPL20 FERMT3 PRIM2 HK3 TAP1 ARHGAP4 MMAA ATXN3 CYBB APOA1 ANK3 CHCHD6 ACY1 PLD3 CA12 PIP4K2A CILP SNTB2 ANK1 CMA1 SLC35E1 TBC1D17 TNC TLE5 CSRP2 BCLAF1 EPB42 FAM120B GIMAP1 GBP5 C1QB FAM234A MRC2 NFKB2 ARHGAP6 TYMP DHX36 UPK2 NDUFB5 BCL3 KDF1 IDH1 POGK COQ6 FN1 MBD1 CACUL1 GPC6 PLS3 COL3A1 VILL SLC2A1 DDR1 SERPINA1 PLXNB1 MYADM METTL26 MRPL28 MYO1F PDZD11 PGK2 RTKN NFATC2 FBLN1 SLIRP ASPN GMPR2 ENTPD3 CALU KIF13B TNFAIP2 SEC61B TACC3 PTGS1 NR2F6 SERPINB9 ARL6IP1 IFITM1 CPPED1 TMEM94 LYPLA1 AFAP1 LGALS1 CHMP4A PPP1R18 COL12A1 SRP19 OXR1 FERMT2 PTPRU E2F4 SNCG HMGN1 PCMTD1 ORM1 PPP2R2A CAP2 SYNPO2 MPP1 COBLL1 NAAA RAPH1 SGPL1 ATP2B1 FCSK PRR15 PHLDB1 ZYX CIB1 CHST14 SBF2 PLS1 COL5A2 WAS UQCC1 CNPY4 RMND1 DLG3 PSMB9 RBPJ DCN IRAG2 TNS1 MYO1B ADIRF USP3 SHROOM1 BLOC1S2 EPB41L1 PPFIBP2 DOCK11 OMA1 DPYSL3 AHSG GPRC5C MNDA LCP1 SPON1 MT-CYB SH3BP4 IFI35 ITGA11 MAP3K20 COTL1 RNF213 PRKCD DES ITIH2 PDIA5 FKBP7 BICDL2 FBP1 HPGD REPIN1 SLC27A2 BIN1 RPL37 SORBS2 ANXA10 DENND2B TBXAS1 MYH11 MRPL14 CAV1 EPN3 ITGB2 OCIAD2 GOT2 ICA1 TPM1 ZPR1 DCTN5 GCLC TOP2B ADAM10 COL1A2 ARFGEF3 REEP5 STING1 MYO9B ABAT WARS1 REL LRP1 TST GPD1L COL5A1 DPYSL2 FILIP1L SERPING1 GGT6 LAP3 CIAO3 RBM47 AGT BCKDHB SLC9A1 IVL DHRS13 RGS10 MXRA5 KANK2 CTSE TTC19 CDAN1 ITGAL CYP4F11 AVL9 SERPINB1 ABI3BP ICAM3 PTPRC CDC50B GRWD1 NDUFB4 ORM2 C9 ZC2HC1A MANF ARAP1 PNKD CARD11 ACSL4 RXRA L3HYPDH THBS1 MBOAT7 COA3 PRG2 DUSP3 STAU2 LRATD1 BAG2 COL14A1 TANC2 BLOC1S5 TACC2 CYP4B1 ALDH1L1 GOLIM4 CYB5R1 MMP10 VAV1 SACK1F EHD2 KLC3 SLITRK6 GPX2 LLGL2 TM7SF2 CASK TPP1 RPL29 PSMB6 TPM2 ARID2 UPK1A MAOB PLEKHA5 POGLUT3 GDA WDFY4 SOD3 SPINT1 PLD2 ACSL5 DOCK10 KLF5 ACTB COLGALT1 PCCB PDLIM4 ESRP2 HIP1R PPM1F TPM3 HNMT MMP9 FABP4 MYO1G RCSD1 FAM162A TBC1D8 DBT CAPS APAF1 SEC11C OLFM4 OXSM TBC1D2B MRPS31 DYSF HARS2 BGN CALR PSIP1 RALGAPA2 ECM1 SFN NFIC LDAH DNAJA4 HBG2 RASAL3 CNOT2 UPP1 ARHGAP25 SLC4A1 CWC15 TRIO C1orf116 CFL2 HTRA3 MMP11 LCP2 FMOD RBM33 ERLEC1 SIAE DCAKD SDSL SYTL1 PGM5 UGT1A6 METTL17 TAOK2 MRPS9 VCAN ITGAM VSNL1 TMEM263 MAP7 IL1RAP TCF25 RILP SLC30A1 TMED4 GLIPR2 GBP1 EVL ITGA7 GNB4 PUDP FDX1 APOL2 ARRB2 ITGB6 ARB2A MYH10 ACAP1 SPECC1 MIOS POGLUT2 UAP1L1 NRP1 PLCG2 MSH6 CPVL COX15 CACNA2D1 CYP4F12 RANBP1 CYB5A TRAPPC12 MRPS12 ALDH3B1 CD44 ILK RTN4 FABP6 KIAA1191 ME1 MAP1A INAVA PRIM1 CLIP2 EIF2AK2 NIBAN1 EFNB1 THY1 MYO6 SERPINA3 KAT7 PTPRS HID1 COL6A3 C1QC SYNE3 RCN3 PICK1 DOCK2 POLR2I IGLL5 NOL8 PRTN3 TIMM10 COX4I1 STAT1 WDR75 SYNM ACTN1 HECA HELZ2 ARGLU1 MRPS15 ADA PAN2 STARD10 CLDN7 MRPS26 HYCC1 D2HGDH PCBD2 HTRA1 SORBS3 CPXM1 TBC1D13 SCYL1 S100P ITGA1 SH3BGRL3 GGT5 MACROH2A2 COMP PALLD GPX7 APCS PLEK ICAM1 P3H3 SLC3A2 ANXA5 CCDC25 SELENOM ABLIM1 GNG5 IRAG1 CSRP1 TGFB1I1 MAP3K5 PICALM TJP3 SPHK2 EFEMP2 MRPS18C PEX19 KLKB1 FKBP11 FRY S100A8 ETFDH PPFIBP1 KCMF1 NDUFS6 FAM3B IFIT2 COL6A1 MIPEP NDUFA12 EXOC6 KCNAB2 SULT1E1 DOK3 FAP FLNC C8B FKBP10 HOMER1 ITGB5 FBN1 LSM6 UBXN6 COL1A1 KCTD12 LGALS4 SCLY PPP2CB CYP2J2 WIPF1 DNMT1 JAGN1 MFAP2 TF EFEMP1 CDC42EP5 MAN1A2 TACSTD2 PIGG ABCD1 OLFML1 HPCAL1 HMGCS1 LMOD1 NPL MMP8 CES1 AGPAT5 EPB41L3 TNK1 DNAJC1 S100A10 UPK3BL1 TCP11L1 SHPK TRIM2 MLPH RRAS RECQL CRYL1 DNM2 RAI1 FAM3D GCA SBDS TESC FHIT SCRIB MAST4 BIN2 ECHDC1 NECTIN4 NSUN6 ATG3 TMPRSS4 MECOM COX6C CCDC80 ABI3 F2 CYTH2 FMNL1 NCF2 IFT25 RAB23 STX3 TLN1 PTK2 FKBP5 ECHS1 SCO1 LARP1 GIMAP4 ITIH4 CTHRC1 DPT KRT8 PLCB2 ACSM3 VCL NAMPT LTBP2 LRATD2 CD63 TOM1L1 KXD1 SAMD9 FHOD1 ERBB3 LRRC8C EFCAB14 MRPL46 KIF1C NCF4 DHRS7B FES TSPAN15 MRPL2 CLEC11A MMP12 NUDT12 DMD CIP2A PARVG LUM WDFY3 GSN CLTB C8orf33 NHSL3 INIP DPYD CORO1A THBS2 HEXIM1 COL6A2 KNG1 ANXA6 ABCC3 ISLR PLOD1 MZB1 WDR37 RABL3 HBB DGLUCY POSTN PDLIM5 SORBS1 C6 FLNA PDLIM3 KRT7 UBE2L6 PCOLCE KRT19 PTGIS CFI VTI1B PRKCB FNDC3B DCAF5 AMBP MRPS18A ALOX5 TPM4 SH3KBP1 RDH13 EEF1A2 SCRN1 GMFG C4orf33 PRKG1 MTX3 GATA3 MICAL2 UQCRB DTX3L PBLD SAMD1 EMILIN1
Column: mmc4.xlsx-Table_S3B-Gene_symbol

Genes (13): ITGAV SPAG9 ACAT1 TWF2 HPCAL1 STAT3 NSUN2 HNRNPL CNOT11 TST ATP6AP1 EARS2 SLC25A3
Column: mmc4.xlsx-Table_S3C-Protein

Genes (373): GSR FGB APOF GDI1 CFH ORM1 TGM1 MYH2 SPG11 ITLN1 H2BC26 SMARCA2 PTGFRN SGTA DPYSL2 EARS2 BLM TFAP2A SAA4 NAP1L1 ACTB SKIC3 LOC102724197 CSN3 CCNK TARDBP MGAT2 MANBA PARP1 GAS6 ENOPH1 PGLYRP2 GSPT1 BCS1L PXDN KRT3 SBSN ALDH4A1 GNAQ ACTG1 MEF2D KRT74 ITGB4 BCKDK CRP THUMPD1 PRG4 SACM1L ADA2 CSTF1 LRG1 H2BC17 EHD2 CUL4B OIT3 NAA15 EXOC1 SERPINA11 TFAM ATG9A KRT5 AFM CTNNA1 C4BPA GSTM1 CALB1 TMEM198 ADGRB3 POTEF ACADS LRRC1 APOA1 ABCC4 PTBP3 OGN MYL6 RPL13 F2 TGM3 DDX60 LBP PTPRJ TF JUP GSN EPCAM PON1 HNRNPL SCARB2 OXCT1 MYO1B PAM PRPF8 CPN1 TAGLN SYN1 APLP1 VPS35L COLEC11 KRT6C ACTBL2 ALB MAN1A1 TUBA1C F9 HSPB1 CKAP4 APCS MYDGF MED23 C4B F13B CLEC3B H2BC3 SUN2 RASA4B ABCF3 PDCD5 CP TGM2 ACTA1 PRSS2 NHERF1 HRNR ITIH3 APOD FCGR2A ADH1A SERPINA1 HPR C5 YES1 NCKAP1 RBBP5 SYTL2 MFGE8 HPX PNP SUPT5H GCA RASIP1 ARFGEF3 KRT76 ITIH2 NUP133 MCAM ARL2 SAA1 RTN4RL2 RANBP9 MAN2A1 APOA2 C9 EPPK1 NDUFB4 MCTS1 SAA2 DDB1 SERPINA3 ADH5 PPBP CFHR4 HP RNH1 AKR7A3 TFAP2B PON3 CSTF2 LYZ APOM POTEE CNOT3 NIPSNAP3A AHCY BCL2L15 CNOT11 GPD2 RALGAPA2 PRSS1 CCDC22 MYO1A FLNC ACTA2 CS MYH3 HMGCS2 HBG2 PPP2R2A GGT1 PANK4 PROC C2 KRT71 NCF1 HBB ABI3BP ALDH3A1 PI16 SYNCRIP HNRNPAB PPP3CB CFHR1 HMOX1 H2BC21 MYH8 GSPT2 RAB6B CAT HSPH1 KRT28 RPL17 NME2 CLUH IARS2 SQOR ADSL SERPIND1 CPM MSL1 TFAP2E PPP1CB CDC73 ACTR1B AMBP NUP98 GAA PITRM1 CPT1A LRBA YWHAZ RAB34 SELENOP SNRPD1 HBD MYH11 ACTG2 NPC2 HARS2 PTPN12 TTR VCP RBCK1 NPM1 ITGB2 LARP7 ANXA11 TUBA1A TKT ADD1 ACSL5 MYH4 C4A GALNT2 DOCK1 G6PD CSTF2T HDLBP TALDO1 AMY2A ADH1B LAMB3 ITGA2 KRT10 ITIH4 TUBA1B SLC30A9 H2BC11 GSTM2 ACTC1 SLC35B2 GSTM4 SERPINA7 NDUFAF3 TOP2B COLEC12 B2M KARS1 CLTCL1 POF1B KRT72 C1S FGA AKR7L VNN1 PPP1R9B HBE1 PLG F11 GNA13 FGG NLN CFHR3 DDX46 EMC1 PSMB10 ADH1C DAG1 PROS1 RCN1 GINS3 KRT15 MYH7 EEF2 KRT6B CRISP3 EIF4A1 LCP1 F5 HBG1 MSN SYN2 EFNA1 MBL2 DPP4 RASA4 MACF1 NXF1 CFI VCL KRT2 CHID1 BGN SUCLG2 ALDOA NNMT TUBB6 MSH2 MMP14 CCT2 FCGR3A MGAT1 RPS23 TLN2 BCHE MYH1 APOC1 NME1 OPA1 SERPINA4 C6 CTSB MYH7B SRSF1 KPNB1 YWHAB PGK1 ALCAM FCGR3B TRIM3 NAGA ARPC1B F12 HBA1 DYNC1H1 C8G CD14 PGM1 SEMG2 GPLD1 CUL4A METTL18 CHL1 FAT2 C3 ANXA2 WDR12 PXN EIF5A C8B MYH6 MRPL48 AP3B1 MAT2B
Column: mmc5.xlsx-Table_S4A-Gene_symbol
Caption: FIB, which demonstrated the reliability of the plasma proteomic data (Figures 6B and S4E; **Table S4**)  Table S4. Correlation analysis between clinical features and plasma proteins, related to Figure 6A. List of the plasma proteins correlated with plasma fibrinogen. B. List of the plasma protein panel associated with lymph node metastasis

Genes (13): C1RL KRT78 CHTOP PTBP1 SAA1 HNRNPDL CRP CLPP ENOPH1 CD14 HFE KRT10 ACADS
Column: mmc5.xlsx-Table_S4B-Symbol

Genes (303): DES RIDA CDC37 RPL13 PPIB SEC61A1 MYL6 RASIP1 ABR RELA GALE GK SAA1 ACSL5 ZNF185 EARS2 POGZ USP4 IQGAP2 TYMP NCAM1 HSPA6 ARF3 COMT DDX1 STAT3 NUFIP2 KRT85 IFIT1 SEC24C APLP1 GK3 IDH2 CRISP3 VPS13C NDUFS1 TPR PTBP1 KRT86 LRRFIP1 PLCG2 MYO5A CSNK2A3 SERPINB1 BLM SPTB CD93 TFAP2B DYNC1LI1 TNC BCAN IGFBP3 YLPM1 SLC25A24 LRPPRC FCGR3B KRT78 COLEC12 RPLP0 SERPINA11 TPM2 GBE1 CNDP2 CAPZA1 OAF PPP2CB ALDH7A1 RAP1B VPS35L IMMT PTPRG RPL21 PPP1R9B CPN1 XRN2 MAG CLUH PRKACA AP3B1 ANXA4 C2 CDH1 HSPA12B TXN CNP SEC24A PSMA2 UBR4 CRP GYG1 MRPS9 CTSD TBK1 BCAM SNTB2 MEF2D HPCAL1 FUT5 SYNM APMAP RNPS1 KIAA1217 ACADVL HIP1R GTPBP4 ARHGEF6 S100A8 ATG5 KRT25 ADAMTS13 MMP10 LYZ ARPC1B CHI3L1 ASAH1 VSIG4 ABCA6 WDR3 SUPT16H CPNE8 MYL4 MYO5B MSLN GCLC SNCA HSPA2 MVP LRRC1 CAPN5 KRT81 GET3 ENPP7 CCT3 CFL1 SET RBBP5 P4HB CD44 WDR7 COPS4 VCAN LNPEP GINS3 RAB34 ELOC MTA2 TFAP2E FABP1 GNPDA2 SERPINI2 CPQ AKR1C3 GSTA1 SAE1 EPB41L1 TP53I3 KRT32 TFAP2A CHMP4A OIT3 TPP2 ANK1 FLNA ALDOC KRT35 ANXA6 CAPZB PAM COL1A1 PTPRJ UQCRC2 MYH14 RTCB ADD1 SDCBP KRT33B POF1B EIF4B ADAR ATP1A1 PTPRS EHD1 SERPINI1 AHR VCL MXRA5 ANXA11 HPR ABAT GP5 ABCF3 TPP1 SNX9 CLCA1 TRAF2 ABCC4 ACAA1 PPP4C SNX4 RECQL PTGFRN ARHGDIB PTPN12 RTN4RL2 CSNK1A1 CBR3 STAT1 PPA2 DPP7 SBF1 SLC25A3 PGD MCCC1 APCS CTTN IARS2 ACAN ACADS COPS5 CDV3 PTER ARF1 CTBP1 KRT83 IGF2R MAT2A RAP1A DENND4C HBZ TSLIG3A PROCR KRT37 ICAM1 BCKDK GOLGB1 PPA1 THUMPD1 EIF3D FERMT3 HNRNPA2B1 ATP2B4 SQSTM1 GTF2I LAMC1 EHBP1 CPNE5 MERTK DCAF13 KRT31 CTSB MPI ANXA13 ATP2A1 LCP1 CHAMP1 EPRS1 SF3A1 GON7 LUC7L CASP8 TUBG1 KRT7 HP EEF1D SLC35B2 OTC CXADR CAMKK2 LRG1 USP7 WDR91 LASP1 ADD2 COL6A2 SLC27A1 RPL3 SMPDL3A PFKP COL18A1 TUBG2 KRT27 KRT24 CAPN1 GSTA2 NT5E PSMB6 NUP98 SRP54 FCGR2A DPH5 EPB42 MYO1G FDX1 BTAF1 CCT5 KRT38 HGFAC PFDN5 SAMD9 ADPRS FUT3 HLA-DQB1 CDH16
Column: mmc3.xlsx-Table_S2A-Gene_symbol
Caption: 2A; Wilcoxon rank-sum test, Benjamini-Hochberg [BH] P < 0.05, UTUC/normal ratio >1.5 or <0.67; **Table S2**  Table S2. Differentially expressed proteins between UTUC and normal samples, related to Figures 2–4A. List of differentially expressed proteins (Wilcoxon rank-sum test, BH P < 0.05, UTUC/normal ratio >1.5 or <0.67) in UTUC and normal plasma samples. B. Kidney-specific proteins observed in UTUC plasma. C. List of candidate proteins of classifier model in plasma samples. D. List of proteins identified in urine samples. E. List of proteins identified in EV samples. F. List of the upregulated protein (Wilcoxon rank-sum test, BH P < 0.05, UTUC/Normal ratio >1.5) overlap among UTUC tumor tissue, UTUC plasma, and UTUC urine. G. List of candidate proteins of NMI-UTUC urine samples. H. List of candidate proteins of UTUC EV samples

Genes (241): AGPAT5 COG3 IKBKG TUT1 FXR2 ANKRD17 MPZL2 PEPD SEMA4B EIF5B CCT2 SPATS2L EIF4ENIF1 PLBD2 PCBP3 IQSEC1 MEGF8 GNL1 VASN SIAE HNRNPCL1 CLTC BICD2 G3BP1 ACSL4 ATP1B1 ROCK2 SNRPD1 LSM3 SMARCA4 AAK1 CAMP NAGA ALDH1A2 BSN TRIM28 CELA3A PPP2R2A NXF1 PON3 PPFIBP1 ICOSLG ENTPD1 CLIC6 INTS5 HSPA1A COL6A6 CNOT3 H2BC11 TOP2B ALAD GNS CAD VCP CSTF1 FTH1 HNRNPCL4 CSTF2T OAS3 COMMD7 MDH2 ALDH18A1 DDX39B MPST ZW10 COL14A1 ATP6V1B2 AP1B1 MYH10 EMC1 NAPA SKP1 CD2AP NAXE FLNB ARSA PNN CNN3 PCBP2 SGCE APEX1 PSMG4 RAB13 ATAD2B AOC3 SIRPB1 SGPL1 DDAH1 PRKAG1 GPD2 SLC4A2 PRPSAP1 PRDX2 AKR1B1 SHTN1 PLXDC1 STRIP1 TBC1D13 CAPNS1 SCN7A HCFC1 LLGL1 PES1 SCIN CALCOCO2 CMAS FMNL2 MAP1S IGLON5 C1QBP SFXN1 HNRNPK GLRX3 GABBR1 SLC25A12 H2BC17 CSTF2 CMPK1 PYGL ITSN1 PIK3IP1 APOA5 GZMM SMARCA2 KANK3 OSTF1 TAB1 TBL1XR1 AHSG PCNA RETSAT NAGLU HSPA1B HNF4A CAND1 RO60 PSMC5 CETP DGKA CASK MMRN1 KDELR2 VPS4A CTSH H2BC21 CRABP2 TUFM ARL8A LEMD2 PTGR1 NCLN DOCK1 SLC12A4 DNPH1 EIF3M INTS4 SCFD1 UCHL1 CCDC6 XPO5 PANK4 KYAT3 RALGAPA2 LYVE1 MMP7 PFAS GFUS KLC4 PYGM SEC22B SNAP91 ALDH1L1 KRT13 FARSB SMARCC1 COL5A2 ASCC3 APOC1 NFYC LAP3 GLS ITPR1 CFP ITGA6 CEACAM1 TSPAN15 HECTD4 COL6A1 MTMR9 EIF4G2 SMARCC2 MGAT1 DSTN CYB5R2 HNRNPCL2 AHCYL1 CCAR1 PSMD10 FYN ATP2A2 IQGAP1 MSH2 SACK1H PSMC4 QARS1 PKP3 H2BC26 PSMD4 H2BC3 ELAVL1 HNRNPCL3 FAM114A1 ETFA CKM HTRA1 PDLIM1 NES RPS10 PSME3 ADGRE5 D2HGDH ACIN1 MARK2 ATP12A PGPEP1 PTK2B RAVER1 LAMA2 PSMA3 PSMD2 UNC45A IL16 AGMAT PEA15 MIPEP PLAA ANXA5 AKR1C2 USP11 CAP1 RAB5C
Column: mmc3.xlsx-Table_S2A-Gene_symbol_1

Genes (234): SUCLG1 PKLR ACAD11 SLC5A10 SCIN TFCP2L1 DDAH1 CMBL ALDH8A1 EXOC3L2 RAP1GAP HOXB8 TRIM15 FREM2 BDH2 SPAG5 EHHADH LDHB CLEC18C ATP6V1G3 UGT2B7 CLDN16 FMO4 SULT1C2 LRP2 TCN2 PEPD THSD7A SLC13A3 ENPEP ACSM3 GDA OGDHL AOC1 ACY1 OCIAD2 CDH16 CDH6 BAIAP2L2 KIF12 ATP6V1B1 ATP12A CLEC18B HNF1A CRYL1 HOGA1 DDC PBLD ALDOB SLC3A1 GGT1 AIF1L HECW1 TSPAN33 GLS MTARC2 SLC12A3 CGNL1 PTER BHMT2 AMACR ACSM2A PCK2 SLC36A2 GSTA2 SLC5A8 SLC7A7 GATM CRYAA CLRN3 PDE1A GGH HNF1B USH1C MME UGT2A3 CALB1 GRB7 FMO1 SLC9A3 SMIM24 ATP6V0A4 KLHDC7A SLC27A2 SLC22A8 CYFIP2 PRODH2 PDZK1IP1 ACSM2B HNF4A CLDN10 ARSF ACY3 CLCNKA UGT3A1 FUT6 RIDA DMGDH SLC6A19 TPMT AMN PLAU AGMAT SLCO4C1 GLYAT TSPAN1 LRRC19 LGALS2 DPYS SPP1 CHDH GIPC2 SMCO3 LOC102724197 RAB11FIP3 HGD SLC1A1 ALDH4A1 NAT8 GGACT ENPP6 LOC102724652 HES7 NPHS2 SUGCT GSTA1 FAHD1 MIOX ASPDH PODXL GK ABAT DAB2 HSD11B2 BHMT DIO1 RAB29 GPX3 HOXD8 ACMSD TLN2 ALDH6A1 BKGD BPHL PIPOX KHK SLC22A2 MISP3 BCAM UMOD NPL SLC5A12 CLEC18A UGT1A6 MUC1 RBP5 TINAG SGK2 SLC13A2 FLRT3 CA12 HPN QPRT AK4 PDZK1 PARD6B DPEP1 SLC47A1 ARSL FAM151A AGXT2 SLC34A3 TM7SF3 NHERF4 FXYD2 ACAA1 PTPRO XPNPEP2 DCDC2 ATP1B1 BICC1 SLC23A1 PALM3 FBP1 KCNJ10 ENTPD5 CYP4F2 GDF15 SLC5A2 GALM PAH AQP2 CDH9 UGT1A9 CYP4A11 GALNT11 MELTF MT1F PCK1 BBOX1 ACE2 SLC4A4 NPHS1 SLC6A13 WNK4 PAQR5 ARHGEF28 SLC16A4 CUBN SLC28A1 ACSF2 HAO2 GGTLC3 NPR3 VAV3 SLC12A1 ANKS4B ACOT4 CYB5A ITGB6 CYS1 SFXN2 ACAT1 MSRA CLNK S100A2 SHMT1 RENBP CRYZ UGT2A1 MRPS6 ASS1 DUSP9 CLTRN
Column: mmc3.xlsx-Table_S2B-Gene_symbol

Genes (10): THUMPD1 CTSB HBZ RAP1A CD44 DPH5 ANXA6 SAA1 PAM S100A8
Column: mmc3.xlsx-Table_S2C-Plasma_proteome_ID

Genes (6): CCT3 EIF3D UBR4 ADAR UQCRC2 POF1B
Column: mmc3.xlsx-Table_S2F-Symbol

Genes (15): NCF2 WDR45B THNSL1 RALB USP48 MAOA DBT DDX27 UGT2B15 NR2C2 WDR5 ENAH FAM177A1 FRY TES
Column: mmc3.xlsx-Table_S2G-Frequency

Genes (27): MYH14 ICAM1 VCAN AHSG ALDOC NSFL1C SKP1 MYL6 OAF ADAMTS13 SAA1 LASP1 PFKP TPM2 CAPZB PRDX2 ANXA11 CFP TNC ATP1A1 LYVE1 PSMD2 OIT3 IDH2 ALAD PPIB VCP
Column: mmc3.xlsx-Table_S2H-Gene_symbol

Paper: PMC10518597 (part 2 of 2)
